Paper: PMC8583382
Gene lists read by software from the paper's tables and supplementary files (Rummagene). Names were converted to human gene symbols, whatever the organism studied; row order is not kept.

Column: ijerph-18-11297.nxml--Item
Caption: only 3.3% of respondents were aware that EBM encourages self-directed learning (see Appendix A **Table A1**)  Responses to Knowledge on Evidence-Based MedicineK1K2K3K4K5K6K7K8K9K10K11K12K13K14K15
Genes (9): KRT7 KRT10 KRT14 KRT3 KRT9 KRT15 KRT4 KRT1 KRT5
